Paper: PMC6879617
Gene lists read by software from the paper's tables and supplementary files (Rummagene). Names were converted to human gene symbols, whatever the organism studied; row order is not kept.

Column: 41467_2019_Article_13001.nxml--Dominant
Caption: initial mutations, subsequent hits are not random, but rather follow a certain order (Fig. **2**)  Significantly correlated pairs between dominant and secondary eventsASXL1SRSF2ETV6RUNX1U2AF1EZH2FLT3STAG2TET2BCORIDH2DNMT3AJAK2NRASCBLZRSR2TP53
Genes (13): ASXL1, BCOR, CBL, EZH2, IDH2, RUNX1, SF3B1, SRSF2, STAG2, TET2, TP53, U2AF1, ZRSR2

Column: 41467_2019_Article_13001.nxml--Secondary
Genes (17): ASXL1, BCOR, CBL, DNMT3A, ETV6, EZH2, FLT3, IDH2, JAK2, NRAS, RUNX1, SRSF2, STAG2, TET2, TP53, U2AF1, ZRSR2

Column: 41467_2019_13001_MOESM4_ESM.xlsx-SuppData2_AllVariantswithClone-Gene
Caption: mutations during clonal evolution by the PyClone pipeline, which has been validated using single-cell sequencing**2**  Supplementary Data 2
Genes (36): ASXL1, BCOR, BCORL1, CBL, CEBPA, DNMT3A, ETV6, EZH2, FLT3, GATA2, GNB1, IDH1, IDH2, JAK2, KDM6A, KIT, KRAS, MED12, NF1, NPM1, NRAS, PHF6, PRPF8, PTPN11, RAD21, RUNX1, SF3B1, SMC3, SRSF2, STAG2, TET2, TP53, U2AF1, U2AF2, WT1, ZRSR2

Column: 41467_2019_13001_MOESM3_ESM.xlsx-SuppData1_AssociationMutations-Event_1
Caption: Our study included newly diagnosed and fully annotated **1**  Supplementary Data 1
Genes (16): ASXL1, BCOR, CBL, DNMT3A, ETV6, EZH2, IDH1, IDH2, JAK2, KRAS, NRAS, PHF6, RUNX1, SF3B1, SRSF2, TET2

Column: 41467_2019_13001_MOESM3_ESM.xlsx-SuppData1_AssociationMutations-Event_2
Caption: Our study included newly diagnosed and fully annotated **1**  Supplementary Data 1
Genes (18): ASXL1, CBL, DNMT3A, ETV6, EZH2, IDH2, KRAS, NPM1, NRAS, PHF6, RUNX1, SF3B1, SRSF2, STAG2, TET2, TP53, U2AF1, ZRSR2
